Paper: PMC8385246 (part 1 of 2)
Source: Rummagene, which extracts columns of genes from supplementary tables. Genes are given as human symbols even where the study used another organism, and not in the table's order.

Column: mmc3.xlsx-ILCs_of_normal_mucosa-Unnamed_0; mmc3.xlsx-ILCs_of_normal_mucosa-Unnamed_7
Caption: Using hierarchical clustering (Figure 1C) and gene signature heatmaps (Figure 1D; **Table S2**)  Table S2. Gene signatures of each cluster, related to Figures 1, 2, 3, and 4 and Figures S3 and S5Adjusted p values for non-parametric Wilcoxon rank-sum tests are provided
Genes (501): NRP1 GPR171 DNAJB1 CD247 BCL6 ALDOC GADD45A IPCEF1 TES RERE CDKN2D TTC39C SMCHD1 ARHGEF7 CD3E CCND2 EMP3 HCST NFE2L2 SKAP2 EVI2A INPP4B NINJ1 IL6ST CD7 TNFSF14 PYHIN1 ITK RAB8B CD48 PLAC8 RRAD CDKN1A RTN4 IL18 ISG20 STK24 BICDL1 LAT SMAP1 IL1R1 ID2 LY6E MICU3 FNBP1 GNAS PITPNC1 HSH2D MRPL1 CTLA4 RETREG1 SEMA4D GIMAP1 CASP3 FCMR RGS1 CMC1 MIS18BP1 IRF7 CYTIP ARHGAP9 SDC4 CORO1B DDX3Y ARHGEF1 CCNG2 RGL4 FAM241A VEGFA CNOT6L RNF149 HCLS1 REV3L GPRIN3 SLC41A1 DCAF11 SVIL IKZF3 APLP2 DHRS7 CD6 HSPB1 ICAM1 STING1 LAYN PPIF RNF19B NFAT5 RAB9A LACC1 CHMP1B PARP8 PLAGL1 PASK PTGER2 CARD16 DUSP4 ZNF831 GIMAP7 S100A13 PRDM1 MPV17L CST7 USP53 CLEC2D BCO2 TRAT1 CD300A IL23R MMP9 RESF1 CMTM7 IL10RA IL2RB RCAN3 LAPTM5 TEX30 TUBA4A ARHGDIB ITGAX PSTPIP2 SIT1 RALGAPA1 NFKB1 NR4A2 LTA4H PEBP1 LPXN FXYD5 XCL2 ELOVL5 RPS4Y1 AREG APOBEC3G HPGD ZFP36L1 CRTAM MT1X NAP1L1 ZNF141 ELAPOR1 LDLRAD3 RORC DEK CD40LG SERINC5 CXCL2 PRF1 CD27 CD99 TXNIP PAK1 CMTM8 DUSP5 PPP2CA ANP32E SKAP1 UGP2 CRIP1 ORAI1 TP53INP1 EIF5 PPFIBP1 PHLDA1 CAST SEC11A GPR174 LEPROTL1 TNS3 CHD7 H1-2 ACAT2 LRRFIP1 ANXA2 HIPK2 IRF4 CD2 GSTK1 RBMS1 CENPM APMAP TEC STK4 DENND4A ARID5B FYB1 CLEC2B LST1 ANKRD26 SLAMF1 MICOS10 DNAJA4 MATK RILPL2 RTKN2 SAMD3 AQP3 GNAI3 LGALS3 CD8A DNAJB4 CERK TNFSF8 ARL5B CDR2 IL2 ZFYVE9 FBXO32 LTC4S SKIL HSPA6 MAST4 AHR C16orf54 NFKBIZ TNFRSF1B JAML ATP1B3 WIPF1 TBC1D4 ICOS ANXA5 NEK1 RNF144B SESN3 HHEX BID EMB IL18R1 COQ8A CFAP36 AGPAT5 SYNE2 RAB21 SP140 MYCBP2 COMMD5 GMFG SH2D2A CACYBP AP3M2 SLC2A3 RANBP2 FCER1G BCL11B TNFSF11 HSPA1B IL4I1 MDFIC IFNGR1 TNFAIP8 C1orf162 TC2N CD3G CITED4 ARID1B BIRC3 GRAMD2B GDE1 PRNP IFNG DYNLT3 CD3D S100A6 SAMHD1 CTNNB1 BCAS1 HIGD2A C12orf57 SYTL3 PRR5 TNFRSF25 CAPN2 XCL1 PDCD1 PDCD4 ZBTB21 BST2 MCUB BIN2 CD52 HIVEP1 PLA2G6 LTB METTL8 PCDH9 PLIN2 CD300LF SIRPG GFOD1 IFITM1 ABHD15 CD55 CD8B SSH1 SPART CYCS MPG TIGIT HERPUD1 G0S2 PIP4K2A TUBA1A CCL4 TLE4 RASGRP1 CAMK4 SMC5 GLIPR1 RIPK2 ENPP1 ITGB2 LPAR2 COTL1 FOSB GZMK OXNAD1 NKG7 BCL2 LAX1 ELK3 ERN1 SH2D1A CCL5 CA2 IRF8 PFKFB3 PIK3R1 LDHA CD38 REEP3 ELL2 TMED8 CPNE7 PAK2 NUTF2 RAMP1 TRAF4 ATF3 LGALS1 EZH2 SGTB POLR1F LEF1 CD83 SGIP1 MAL TMEM243 CTSW NEO1 NUCB2 NFIL3 CEP83 TLN1 IRF1 LIMD2 THEMIS CTSH IFI16 NCAM1 CHKA CLCN3 NR4A3 PLAAT4 EIPR1 PLEKHF1 CD74 APBB1IP SLC4A10 HES1 SAMSN1 VPS37B APP ABHD17B HDAC9 GZMM BTG2 SLC31A2 UPP1 SELL NRIP1 TOX2 RAB11FIP1 BTN3A2 S100A10 BCL2A1 STAT1 SLFN5 JMY ARL4A EPB41L2 ZC3H12D CAT CD81 GIMAP4 RPS6KA3 SCN1B TMEM107 PTGS2 NCOA7 MT2A KLRD1 TNFSF13B RNASET2 ITM2A TAGAP BIN1 GPR183 LCK CXCL8 PDCL3 RBPJ HSPA1A DLL1 PRMT9 GATA3 PPP2R5C CCR6 ID3 RORA SLC38A1 CD5 PCNX4 PTPRC YBX3 EVL USP37 AFF3 IRF2BP2 ITGA1 GOLGA8A ZNF331 PBX4 CD226 NCOR2 ALAS1 IFITM2 SOX4 BATF TOX MCTP2 LBH BRD1 CEBPB SRI ZFAND5 MAN1A1 FURIN PLSCR1 RIPOR2 PGM2L1 COXFA4L3 MTFP1 MYL12A PAG1 PLPP1 LITAF CSF2 ARHGAP10 TLE1 TIPARP LDLRAD4 MSL3 ARAP2 HOPX IFITM3 CORO1A DST MACROH2A1 CRYBG1 CERS6 RASD1 SELENOS ITGB1 CLIC3 PHACTR2 ZEB2 C20orf204 IL32 KLRG1 PDE4D IL2RA GNLY RGS9 LPAR6 MYBL1 S1PR4 B3GALT5 ADAM10 CD28 EVI2B HVCN1 ZCCHC2 RGS2 ZFY KLRF1 ANXA2R CCDC107 KIT TANK CITED2

Column: mmc3.xlsx-ILCs_of_CRC_tissue-Unnamed_0
Genes (867): ISCU AFF3 HACD1 NR4A2 WHRN RRS1 FAM177A1 DAAM1 IGFBP4 CHMP1B YWHAE CHURC1 VDAC1 LYST CSRNP1 FSD1 BACH1 ARPC1B AKAP5 CD99 TNIP3 TP53I13 YWHAB GK TULP4 ZNF217 CUL9 CCDC141 DENND4A KDM6B SLC25A36 FYTTD1 CD300LF REL FOXO1 MT1X NDEL1 KLRG1 RERE YES1 ZBTB38 CLEC2B FXYD7 SIT1 S100A13 RHBDD2 RASGRP1 SGTB RNF130 IFITM3 PPM1G LAX1 BUB3 LYAR GTF2I ATXN7L3B RAB21 SAMHD1 RALBP1 ADAM28 KLF10 EVI2B STARD4 RAB32 CSNK1D CRADD DDIT4 NCOR2 IFNG HNRNPC CHKA HECTD1 TEC GMFG CSNK1G3 DOCK5 LCK SERTAD2 IFNGR1 THEMIS RTN4 SH2D2A TLN1 SPTY2D1 IRF1 ROGDI UBE2J1 NUCB2 SERPINB9 IL18 ITGB2 CENPM ST3GAL1 CD70 TBC1D4 PURB NMRK1 TMX4 MFGE8 TNFRSF25 SYAP1 ZBED4 CCL4L2 CD80 COTL1 HMGCS1 GIMAP1 GOLIM4 CEBPD PCBP2 LAMTOR4 BPTF SDC4 SRSF2 MED13L SNX9 NFKB1 TNFSF10 SCT ZBTB1 H2AC6 MAGEH1 CIB1 RGS10 ENTPD1 NSMCE1 CERS6 ANKRD28 CRYBG1 CA2 FBXO11 CD2AP LEPROTL1 CHMP4B EMP3 GIMAP7 HPGD IRF2BP2 SLTM BHLHE40 PLAC8 TNFSF4 GLRX GDE1 PPP3CA RGS1 MYADM GADD45G GSN SELL PARK7 CITED4 AREG ARID5B MAF NINJ1 ZBTB10 KLF9 TNIP2 PAG1 CLEC7A PLPP1 KLF4 RPS27L CD8B CR2 FXYD5 TDG ORAI1 CSF2 ATF4 RRAD PHLDA1 MYCBP2 CCDC66 OXR1 PDIA3 MT1E CFLAR FES TNFAIP8 RIPK2 SERTAD1 SPAG1 TNFRSF4 GZMK BCL2A1 ELOVL5 CCNL1 HOXA5 LPIN1 HLA-DMA PELI1 CALR CCDC71L TESPA1 SKAP2 RNF145 LAPTM4A ABCB1 CCDC88A IRF7 NUTF2 MEF2A NR4A1 LDLRAD4 CHDH SLC25A33 UBE2B FOXN3 SELENOS TRIB2 IL21R SESN1 ICOS PSMB8 DESI1 ANXA2 WHAMM HOPX TXNIP RBPJ PTGER4 SIRPG CHST7 HLA-DRA BIRC3 ZBTB21 AGTRAP IRAK3 BMP2 G3BP2 CD5 CSGALNACT2 IL6ST MAP3K8 ZCCHC2 TEX30 XCL1 MED30 TSPAN5 NRP1 SPOCK2 GALM NFIL3 GZMH MALT1 BRD1 CEP120 GALNT1 ERN1 NKG7 GSTP1 LAT2 TRAF4 DHRS3 ELAPOR1 CD79B APBB1IP TRAF3IP3 TRIB1 ZFAND5 DUSP4 ITGAX JPT1 NICOL1 CUL3 BEX2 ATP8B4 SMAP1 HTATIP2 CELF2 AHI1 ZNF331 KDM5B RAB11FIP1 CMTM7 GABARAPL1 RPL22L1 BCL2 TRAT1 FOS NCOA7 SMARCA2 CYFIP2 PTP4A1 MLEC CAPN2 TMBIM4 NDUFB8 NETO2 ANXA5 EML4 UXS1 CADM1 SCN2A ZMIZ1 MAP1LC3A LTA4H FDX1 JAG1 RIN3 FAM3C HNRNPA0 PDCD4 TNFSF13B SPATS2L RASD1 CXXC5 RNF19B TCIRG1 HELZ SNU13 CHD1 ID2 ACP5 SRI CYSLTR1 TYROBP SPECC1 HCST PGM2L1 IRF4 ADNP GAP43 MGAT5 DDX3Y KCTD9 RUNX3 ZC2HC1A NRIP1 HSP90B1 FOSB KRT7 CD83 PRPF6 CAT C1orf56 NFKBIZ APPL1 RAB8B KPNA4 CD81 FABP5 IFI16 TENT5C GLCCI1 P2RY10 MAL HSPA5 CD74 MACF1 VEGFA SOD1 PPFIBP1 SP140 TNFRSF18 CCNG2 PTGER2 IL2RA AGFG1 DDX3X PRMT9 NAMPT SFPQ GALC S100A6 PARD6G PLAAT4 HIF1A CCDC107 STK4 IFT57 CAMK4 GTF3C6 ZFP36 GNAQ LY6E NDUFC1 RTKN2 JARID2 ITM2A TMEM123 LIMA1 B3GNT7 ZNRF2 HIPK2 CHMP2A SYNE2 RCAN3 NBDY ZFP36L2 IFI27L2 IL2 CXCL8 RPS4Y1 BST2 ITGA1 CCDC167 TIPARP C12orf75 PMAIP1 CAPG CTSC PPP2CA DUSP16 PECAM1 TTN ZFY GBP2 CD63 KLRB1 PKIB BAX ABHD17B UPP1 LTC4S RGS18 CYGB LMNA UBE2M LGALS1 PYHIN1 PNMT RNF213 BOD1L1 FCMR RGCC RNF144B HLA-DRB1 EIF5 TLE1 ZBTB16 UHRF2 SEC11A XBP1 SSH1 TSPAN14 RRBP1 FAM184A REXO2 GZMM CMTM6 NIBAN1 NCF4 BTG3 CLEC11A ZNF688 CCR8 LAIR2 TUBA4A ADAT2 TXK CFAP20 CD3G FYB1 ITGB1 IL18R1 FOSL2 C20orf204 TNFRSF1B IL4R ANXA11 SCAND1 ATOX1 RHOH PCDH9 PIM3 SH2D1A CITED2 DPP4 SPART USP53 IRF8 IGFBP7 NDFIP1 PLCG2 PHLDA2 ZNF831 SIK3 FRMD4B SKAP1 CNIH1 XCL2 BATF BLOC1S1 DOK2 IFI6 PHPT1 PAK1 RASGEF1B SELENOM S100A10 COQ8A CREM TTC39C PDE4A LMO4 CCL5 SMG1 CD84 APP PMVK PSMB9 CARD16 PSMG3 LBH RPL17 POLE4 IRS2 IFFO2 STAM CSTB ELL2 STAG2 SPINT2 SEC11C MEF2C MOB4 DCAF11 SAYSD1 TMEM154 TP53INP1 PRKAR1A SFT2D1 GPR42 KMT2C PTGDR2 ISG20 SRGAP3 MSL3 IL4I1 SCART1 CD27 CHD9 PTTG1 CD40LG TMEM140 HMGN1 PPP1R9A RPS6KA3 SUSD3 BCLAF1 STING1 ARID4B RHOBTB3 CAST PABPC1 CTNNB1 STK26 GLUL TMIGD2 LYN PIGT ANP32E GNLY PMM1 PIM1 TMEM273 MYB LTB GADD45A MT2A NDFIP2 NSD3 PPP1R15A IPCEF1 DSE FANK1 GATA3 GADD45B RBM39 KLHL6 CMC1 FAS CD2 MIS18BP1 FSTL4 ITK UBE2F TIGIT UBE2D1 RAB37 KDM1A CST7 ESYT2 SPINK2 SAT1 PHTF2 GIMAP4 HLA-DQA1 LAPTM5 GRSF1 SLC43A2 ADAM10 TNFRSF9 GRAMD2B OPTN PRDM1 COX17 TSC22D1 RAB30 TSEN54 TTC7A NFKBID ATF3 CRACDL METTL8 MPV17L CUX1 TOX2 SH3BGRL PTGDR HDIP1 DNPH1 HERC1 FUCA1 CLTB PFKFB3 SET LAYN ICAM1 HMGB2 MRPL41 CLEC2D EREG ETV7 NDUFS6 TNFRSF14 BRAF TYMP CNOT2 SRSF6 CCL4 SEC14L1 TMEM107 ARRDC2 C1orf162 GBP5 HPGDS S100A4 PTGS2 JMY FFAR3 FBLN7 CTSW HDAC9 SCN1B GZMB PDCD1 RASA2 ANKRD26 CD6 EPB41L2 HES4 CD4 IL18RAP AKAP17A NFKBIA HNRNPK DUSP6 CDKN1B TAGAP NT5E RANBP2 SLC16A3 ALAS1 PLEKHA5 ATM PABPC4 IKZF2 GNA13 TOB1 TLR1 PRR5 SMAP2 RUNX2 LGALS3 CD247 MTFP1 NAB1 BCAS1 IER2 ANXA1 ATP5IF1 TNFSF11 TRIM44 NFE2L2 GZMA PRKAR2B ACOT9 TC2N PTPN22 LAT PBX4 NCK2 TLE4 MPG FOXP3 EPSTI1 NEDD9 TXNDC17 IL9R CXCL2 BEX4 PTPRJ OTUD5 BCL11B PLAAT3 PPARG AGPAT5 KRT86 SKIL BZW1 IL33R CD3E KMT2E CD38 PCMTD1 FKBP1A SPRY1 ITM2C MRPS6 GRAP2 BAZ2B DLL1 F5 CTSH LST1 HIPK1 CACYBP PRDX1 FCER1G UGP2 OAS1 PDLIM5 GPR171 EGR1 USP15 IL1R2 NDUFV2 SSBP2 TLK1 VAV3 CST3 CDC42SE1 ENPP1 POLR1F CD28 DST H1-4 TTC3 UCP2 COX5B NR4A3 RAMP1 TCF4 FURIN ZNRF1 METRNL EIF4G2 SVIL TAMALIN CFAP36 ZC3H12D CD69 IL1R1 AQP3 CEP83 SMC5 ISG15 CALM3 ARL4A CHD4 HIVEP1 CTLA4 IL23R TRAF3 IL10RA ABCG2 CD177 GCNT1 RBBP8 PKM GMNN MACROH2A1 PRDX2 ZBTB32 ADGRE5 CD48 CD3D MAFF PLSCR1 IL32 UQCR10 PRDM11 THAP11 PPP1R10 RNF125 STARD3NL N4BP2 TRA2A HSPB1 HMGN3 CD8A HNRNPLL CASP3 ZFP36L1 TNF EEIG1 RAP1A PPP2R5C TIMP1 HERC5 MICU3 INPP1 SMIM3 ICAM3 ALDOC CORO1B ING2 PPA1 ABHD15 TARS3 PRR13 IFRD1 KIT CORO1A PBXIP1 FNBP1 CSK NUCLEOLIN KRT81 HS3ST3B1 CREB3L2 NUDT5 THADA PIK3IP1 IL17RB CD164 PLIN2 LIMS1 AKIRIN2 GCHFR CXCR6 RASSF8 IKZF3 MAML2 CD55 ARHGAP10 SOX4 TCF7 SLAMF1 PSTPIP2 ATP6V0E1 EVI2A CYTIP ICA1 CASP1 NBPF14 SAMSN1 CTSZ VAMP5 AHR USP12 RORA MBOAT2

Column: mmc3.xlsx-ILCs_of_CRC_tissue-Unnamed_7
Genes (863): PTGDR2 CHURC1 NRIP1 N4BP2 CMC1 CALM3 IL1R2 PPP3CA GZMM LDLRAD4 CD83 RASGEF1B ARHGAP10 CD74 ZNRF2 SYNE2 S100A13 GCNT1 PKIB IPCEF1 SELL SAT1 STAM GIMAP4 CYFIP2 ANKRD26 FOS TMEM107 FUCA1 NFIL3 CLEC2B NETO2 HCST MAP3K8 MAL NDEL1 PDCD4 PCBP2 SSBP2 LMNA SCAND1 LAIR2 ABHD15 IL2 LAPTM5 RBPJ CXXC5 ARL4A EPSTI1 MFGE8 PRMT9 GLCCI1 PTGS2 IRF7 RAB30 CCDC167 CD8A ARID5B RAB11FIP1 NFE2L2 RERE PHLDA1 CD80 CD99 CORO1B TNFSF4 KLRB1 CAPN2 NINJ1 DAAM1 HLA-DRB1 ITM2C EPB41L2 NR4A3 SERPINB9 CERS6 ZFAND5 COX17 EMP3 KLF10 SIK3 JPT1 GADD45G B3GNT7 UXS1 C12orf75 SUSD3 LGALS1 TLE4 TEX30 SELENOS PSMB8 IL10RA GALNT1 GPR42 ATM RUNX2 TCF4 ENPP1 CCL5 ETV7 XCL2 BHLHE40 CD2AP BRD1 TUBA4A TNFRSF18 WHAMM UCP2 LAX1 HSPA5 USP12 CXCL2 FOSB ZBTB10 AFF3 CUL9 CRADD SFPQ EEIG1 TNFSF10 HNRNPC RASA2 RGS18 RRS1 CXCL8 REXO2 IRF2BP2 RASGRP1 HTATIP2 ITGB1 CENPM PLSCR1 RIPK2 GLRX PRDX2 FOXN3 S100A10 NR4A2 CHMP1B GZMB MLEC PYHIN1 CACYBP PARD6G SEC14L1 NEDD9 RRBP1 XBP1 CD70 STING1 GTF3C6 PLEKHA5 PABPC1 TRIM44 MEF2A ORAI1 CHKA LCK HNRNPK PCDH9 CA2 SRI HERC5 USP15 FANK1 MT1E CD4 TNIP2 PPM1G SMC5 PRR5 BAZ2B TC2N PRPF6 ADGRE5 MACF1 ANXA2 ISG20 ADNP MED13L FAS KDM6B DDX3Y TNFAIP8 IGFBP4 NIBAN1 BTG3 PTPRJ PHPT1 TCF7 GADD45A CSRNP1 MICU3 PSTPIP2 HPGD RGCC PAG1 CD177 TNFRSF4 RHOH TDG RGS10 SLC43A2 SVIL ENTPD1 RCAN3 AREG RHBDD2 LAPTM4A MBOAT2 SELENOM TSC22D1 FAM184A HECTD1 CASP1 ZFP36 MYADM ZBTB1 IRS2 CST3 S100A6 DUSP6 BEX4 UBE2M ALDOC PURB AKAP17A ITGA1 KLHL6 CCNL1 MAGEH1 ABHD17B MIS18BP1 PRDM1 RPL17 LIMS1 TIMP1 VAV3 ICAM1 GAP43 PPP1R15A EVI2A PECAM1 CCDC141 SRSF2 CLEC7A TLE1 CIB1 LPIN1 ABCG2 ADAT2 RAB37 SNU13 IRF4 NBDY ITK KRT81 TNFRSF9 TRAF4 TRAF3 NFKBIZ CAPG PHTF2 ELAPOR1 BMP2 GCHFR TAGAP TP53I13 IL9R DLL1 LGALS3 KCTD9 TTN PMVK GDE1 BAX BLOC1S1 HACD1 COQ8A HMGN1 HPGDS TNFRSF25 PTGDR OPTN BATF FSD1 GMNN GLUL CFAP36 KPNA4 KRT7 BOD1L1 SAMSN1 DDX3X ZFY RBBP8 RASSF8 TBC1D4 PNMT NAB1 STARD3NL PTPN22 IFI6 USP53 BCL2 JAG1 THAP11 SKIL TNFRSF1B MGAT5 PLAC8 OTUD5 NUCB2 NDUFB8 IRAK3 IFI27L2 ELOVL5 METRNL CD3E EML4 LTA4H COX5B DOK2 CELF2 LAT CSF2 CD69 OAS1 C1orf162 SAYSD1 ZNF217 PLPP1 CEP120 PDIA3 RGS1 SPOCK2 IFRD1 BST2 PPP1R10 CXCR6 HIF1A DST ITGB2 DCAF11 PRR13 NDUFS6 CCNG2 VDAC1 SPECC1 IL4R ADAM28 ATOX1 BCLAF1 MPG FAM177A1 EVI2B P2RY10 RTKN2 SIT1 TRA2A APBB1IP SMAP1 GZMA RORA TSPAN14 HDIP1 PIM1 PLIN2 CCR8 GBP2 IL23R MALT1 KMT2E CD84 PIM3 NRP1 PHLDA2 CD3D TTC7A PELI1 CYSLTR1 SCN1B NDFIP2 CARD16 AHR SLC16A3 RPS6KA3 CAST SDC4 SH2D1A PRDX1 ATF4 RPS4Y1 CD2 TXNDC17 UBE2F SMARCA2 CFLAR FOXO1 ATXN7L3B DOCK5 IFNG BIRC3 PPA1 KLRG1 CFAP20 SESN1 CTSZ FOXP3 TESPA1 HSP90B1 ING2 PCMTD1 CD48 H2AC6 UBE2B RHOBTB3 CTSH CCDC88A TSPAN5 CUX1 NCF4 EGR1 SLC25A36 NKG7 TIGIT LMO4 CYTIP ANKRD28 PBXIP1 CLEC11A CORO1A RNF213 APP CRACDL REL BCL11B CLTB FOSL2 CD79B MOB4 NCOR2 TAMALIN CRYBG1 SLAMF1 GNLY DHRS3 EIF5 MAFF IL18R1 CD3G PIGT NT5E ITGAX GABARAPL1 BCAS1 ACOT9 FYTTD1 AQP3 GATA3 CTSC AKIRIN2 CCDC71L CD164 CSK KIT TYMP RNF130 IL1R1 ZBTB38 CHMP2A ADAM10 ARRDC2 PPP1R9A LYN FBXO11 SP140 HSPB1 NFKBID FCMR CITED4 RUNX3 TMEM140 GBP5 IGFBP7 TARS3 THADA DESI1 RRAD IL17RB GIMAP7 F5 JARID2 BACH1 RPL22L1 CREM COTL1 ICA1 SPRY1 RNF144B PTGER4 MSL3 SH2D2A DPP4 GZMH AGTRAP CCDC66 TMEM123 MAML2 CCDC107 ERN1 HMGB2 CAT TOX2 ZMIZ1 STK4 ZNF831 UPP1 RNF145 PPFIBP1 TXNIP KLF4 LTB GZMK SAMHD1 FFAR3 SOX4 CD40LG NR4A1 ZNF688 BEX2 VEGFA ZBTB32 FABP5 TP53INP1 CD55 NSD3 IL18 PRKAR2B CUL3 WHRN IL32 TENT5C GRSF1 KDM5B PLCG2 ABCB1 HOXA5 CSNK1D GALC ELL2 CAMK4 PKM HLA-DMA FDX1 RBM39 CST7 SLC25A33 FSTL4 PGM2L1 TTC3 IL4I1 ALAS1 GSTP1 FYB1 SFT2D1 POLR1F IFT57 UQCR10 CTNNB1 NAMPT PBX4 ICAM3 SKAP1 CCL4L2 MAF C20orf204 IL18RAP AGPAT5 TYROBP CSTB SCT RALBP1 IL33R IL6ST LYAR IL21R RAMP1 ZC2HC1A SET SPTY2D1 CSGALNACT2 GNA13 MT1X HS3ST3B1 G3BP2 HMGN3 GMFG ST3GAL1 SEC11C YWHAE LYST VAMP5 SSH1 AKAP5 ZBED4 MED30 NUCLEOLIN CLEC2D CHD1 ANXA1 PAK1 YWHAB MYB GSN HOPX CD300LF ZNRF1 ATP6V0E1 SMAP2 TXK LBH NDFIP1 MRPL41 UBE2J1 GALM ATF3 CMTM6 LY6E ATP5IF1 CADM1 RANBP2 MACROH2A1 CD28 ZFP36L1 IL2RA SCN2A LAYN EIF4G2 RNF19B ISG15 IFFO2 NFKB1 TNIP3 DSE HNRNPLL GADD45B ZBTB16 PMM1 OXR1 CREB3L2 DENND4A NCK2 FBLN7 CNOT2 ZNF331 SNX9 PDLIM5 NUTF2 TEC TULP4 PABPC4 TRIB1 BZW1 TMEM273 MTFP1 RAP1A SEC11A UHRF2 HES4 H1-4 GK LAT2 POLE4 NDUFC1 BPTF NCOA7 MYCBP2 FES RNF125 FKBP1A CD38 FNBP1 PRKAR1A TNFRSF14 TMX4 ROGDI CTSW TRAF3IP3 ESYT2 PTGER2 CSNK1G3 CMTM7 UBE2D1 TMBIM4 ACP5 NUDT5 KMT2C CDKN1B ZCCHC2 TNF LIMA1 CEP83 FAM3C MPV17L XCL1 SLTM CITED2 PDE4A TRAT1 CD27 UGP2 SMIM3 IFNGR1 GPR171 CEBPD PLAAT4 IFI16 CTLA4 SPINT2 ATP8B4 GOLIM4 HDAC9 TCIRG1 RIN3 TIPARP CHDH DNPH1 HELZ ID2 SYAP1 SH3BGRL SKAP2 LTC4S KDM1A ISCU RASD1 SRGAP3 CHST7 FRMD4B KLF9 IRF1 IFITM3 MAP1LC3A TMEM154 CD247 MRPS6 TSEN54 STK26 GTF2I HLA-DRA PTTG1 IKZF3 LEPROTL1 FURIN IRF8 SERTAD2 ZFP36L2 SRSF6 BRAF SGTB LAMTOR4 DDIT4 TLN1 SPART ICOS CDC42SE1 JMY PMAIP1 PSMG3 PFKFB3 THEMIS NFKBIA CCL4 SCART1 GIMAP1 PPARG METTL8 FXYD7 HIPK2 RAB8B CYGB ANXA5 RTN4 NICOL1 SIRPG PTP4A1 SPATS2L ARPC1B ITM2A SPINK2 ZC3H12D PSMB9 CD63 HLA-DQA1 BCL2A1 HERC1 CD8B INPP1 TNFSF13B STARD4 CD6 HMGCS1 MT2A APPL1 BUB3 KRT86 CALR DUSP16 GNAQ HIPK1 PDCD1 GRAMD2B NSMCE1 NDUFV2 DUSP4 SMG1 C1orf56 HIVEP1 NBPF14 PPP2R5C EREG CASP3 TMIGD2 IKZF2 TOB1 STAG2 RPS27L CHD9 ANP32E FCER1G SOD1 SPAG1 PLAAT3 TTC39C YES1 TNFSF11 FXYD5 NMRK1 AHI1 CD81 CNIH1 CD5 LST1 HNRNPA0 ZBTB21 IER2 CHMP4B GRAP2 SERTAD1 RAB32 S100A4 CHD4 TLK1 AGFG1 PIK3IP1 PPP2CA ARID4B PARK7 TRIB2 RAB21 MEF2C

Column: mmc3.xlsx-ILC3s_of_normal_mucosa-Unnamed_0
Genes (291): ALDOC CRADD C20orf204 JMY XCL2 TTN IL32 FGR PLSCR1 SLC4A10 NINJ1 ITGB2 PPFIBP1 S100A13 AIF1 PSTPIP2 RIPOR2 SH2D1A ORAI1 HCST SH2D2A SELL TOB1 CAPG NDFIP1 AHSA1 MYLIP AGPAT4 BCO2 CD81 HPGD BIN2 HSPH1 DENND4A ITGB1 SYTL3 DHRS3 ARRDC3 GNG2 LRRFIP1 TNF LAPTM4A PDE7A RNF19B CYGB IFITM1 CNOT6L TRAF4 RHOB DNAJA4 KLRD1 IL1R1 CEBPD SAMSN1 CLIC3 CRTAM PLPP1 ITGA4 CXCL3 PLA2G6 DNAJB1 GEM CD55 CKS2 IL2RA PRF1 EGR1 GNA15 SLC41A1 GOLIM4 TEC CORO1A CCND2 CTBP2 BCL11A NEU1 LGALS1 PNP BEX3 HLA-DRB1 NKG7 CCL4 CCR6 MCTP2 LMO4 PCDH9 APOBEC3G DOK2 BID WIPF1 SPART PAK2 COMMD5 PIK3R1 SAMD3 SH3BP4 SSBP2 BHLHE40 GPR183 PHLDA1 ADGRD1 GRAMD2B TPM4 C1orf162 IRF8 IFITM3 CDK6 TNFRSF1B ABCG2 DUSP2 USP46 ETV3 CDK17 XCL1 CXCL8 SELENOS ENPP1 CD83 ICOS CDV3 NKIRAS1 TNFRSF25 CD7 JUN CCR7 GATA3 LEPROTL1 PHACTR2 LGALS3 VEGFA S1PR4 ISG20 RNF115 TSC22D1 CYP26A1 KCTD9 TRAF1 FCER1G COXFA4L3 MLEC SESN1 HSPB1 GZMK COQ8A HLA-DPB1 MRPL18 TRH VPS37B RGS10 TANK ECI2 DYNLT3 STAT1 RALGAPA1 SDC4 EMP3 SPINK2 LTC4S IFT25 FAM107B KLF3 GIMAP7 PRMT9 RAB9A DNAJB4 RORA HSPA1A MEF2A ATP1B3 FOSL2 CEBPB CACYBP SLC38A1 C17orf67 PGM2L1 BIN1 TNFSF13B ZFAND2A NCAM1 GPR65 RBM38 IL2RB PRPF6 CMC1 LY6E GPRIN3 RAMP1 GLUL NUCB2 HSH2D MATK MYC COTL1 CD247 EIF4A2 CCL20 USP36 APMAP CYTIP EPB41L2 NCOA7 STING1 KLF2 EMID1 CD3E BAG3 NET1 RAB8B SOX4 CD300A IL18 ITGAX CCR4 GFOD1 ARHGAP9 FKBP4 TNFRSF4 CST7 ERN1 TXNIP RAB21 DEDD2 HSPA1B IFITM2 STIP1 SOCS1 MEF2C YBX3 IPCEF1 LDHA IQGAP2 BCL2A1 CHORDC1 C16orf54 CEP83 LIMD2 CSF2 TOX2 ZEB2 FYB1 HLA-DRA CTSW BIRC3 RBPJ HOPX CD38 KLRF1 SERTAD1 MRC2 HES1 CRIP1 FURIN NR4A1 BHLHE41 CDKN2D TNFRSF18 TXK CYP26C1 DPPA4 SCX CXCL2 TLE4 DUSP4 PARP8 PDZK1 TES SORL1 CD96 PLAC8 ARAP2 ITM2C ATF5 IL4I1 S100B RASD1 LAYN JAML SMIM3 STK4 IGFBP7 FXYD7 NFE2L2 GNLY NRIP1 IER5 FNBP1 IRF4 SHD LITAF HSPA6 IFNGR1

Column: mmc3.xlsx-ILC3s_of_normal_mucosa-Unnamed_7
Genes (290): TRAF4 TANK CXCL2 FURIN COXFA4L3 IFITM3 RGS10 GIMAP7 LITAF S100A13 CYTIP COTL1 CD83 MYC CKS2 S100B C1orf162 APOBEC3G TXNIP IRF8 SSBP2 MCTP2 XCL1 DENND4A CD55 ARAP2 IL32 CST7 TNFRSF25 LMO4 CD81 EPB41L2 XCL2 STIP1 CCR7 RAB21 COQ8A RBPJ TNFRSF4 TRAF1 NCOA7 ITM2C LDHA FAM107B SH2D1A IQGAP2 LAYN ZFAND2A SLC41A1 CRADD PRMT9 LTC4S IL4I1 CDV3 GZMK BIN2 CMC1 IER5 RALGAPA1 STK4 SH2D2A SPART ALDOC RNF19B FXYD7 TLE4 MRC2 CHORDC1 ITGAX SH3BP4 RAMP1 USP36 LY6E RASD1 PLPP1 DPPA4 JAML ICOS BEX3 CD38 PLAC8 SELL CD247 GATA3 IL2RB TEC BAG3 NKIRAS1 CDK17 HSPA6 COMMD5 TNFRSF1B EMID1 CDKN2D DNAJB4 CYP26C1 NRIP1 DEDD2 ADGRD1 VPS37B CEP83 SOX4 SLC4A10 SDC4 BCL11A HLA-DRB1 ITGB1 EGR1 CYGB CXCL3 NR4A1 KLF3 HSPA1A PHLDA1 SOCS1 JMY C17orf67 IFITM2 CDK6 IFITM1 PLA2G6 STAT1 TOB1 ORAI1 NCAM1 HES1 TPM4 KCTD9 ISG20 LRRFIP1 AGPAT4 SORL1 FNBP1 KLF2 LAPTM4A GNG2 PSTPIP2 ETV3 SHD TNFRSF18 HSPB1 PNP NUCB2 SERTAD1 RAB8B DNAJA4 PDZK1 GFOD1 CACYBP BHLHE41 CSF2 BCO2 CEBPD WIPF1 TRH IL18 RBM38 GEM ARHGAP9 SELENOS MYLIP CYP26A1 CRTAM NFE2L2 DNAJB1 HSPA1B RAB9A NET1 CD96 PHACTR2 HLA-DRA TNF CORO1A PIK3R1 MRPL18 CD3E MATK HLA-DPB1 TSC22D1 IPCEF1 GOLIM4 RNF115 VEGFA MEF2A LIMD2 GNA15 CLIC3 EIF4A2 GNLY JUN NEU1 ZEB2 NDFIP1 SMIM3 FOSL2 CXCL8 ATP1B3 HOPX GLUL TES AIF1 PCDH9 PRPF6 IFNGR1 GRAMD2B CNOT6L AHSA1 ENPP1 CTBP2 S1PR4 NINJ1 C20orf204 CTSW RHOB TNFSF13B EMP3 PLSCR1 CCND2 SAMSN1 PPFIBP1 PRF1 SCX DOK2 CRIP1 ECI2 BID PARP8 LGALS3 SLC38A1 CAPG FKBP4 USP46 MLEC DYNLT3 HCST IL1R1 KLRD1 IL2RA CCL4 TXK ARRDC3 TOX2 HSH2D GPR65 DUSP4 KLRF1 HPGD ITGA4 TTN IRF4 BHLHE40 PAK2 RIPOR2 YBX3 FCER1G NKG7 BCL2A1 CCL20 CD300A CCR6 ERN1 BIRC3 C16orf54 ITGB2 SPINK2 PDE7A GPRIN3 LEPROTL1 CCR4 SAMD3 DUSP2 ABCG2 STING1 SESN1 CEBPB DHRS3 APMAP CD7 PGM2L1 BIN1 IGFBP7 MEF2C FGR SYTL3 FYB1 RORA LGALS1 GPR183 ATF5 HSPH1

Column: mmc3.xlsx-ILC3s_of_CRC_tissue-Unnamed_0
Genes (381): SAMD3 PDE3B IGFBP7 ING2 ISG20 HHEX IL2RB BHLHE40 GPR82 MEF2A LMO4 AHSA1 CCNG2 MLEC NCR3 PTP4A1 S100B DNAJB1 CNOT6L HSPA1B GNLY ZNF503 NFKB1 PIP4K2A BEX3 KCTD9 ABCG2 DNAJB4 DNAJA4 MATK CHORDC1 TSC22D1 MACROH2A1 SEMA4D IL18R1 FXYD7 TRAM2 ITGA4 CAMTA1 LRRC75A XCL2 CACYBP CLEC11A TNFSF13B ANP32E CEP83 GDE1 LTC4S CCR6 MEF2C PITPNC1 NEU1 LCP2 ATF5 CCL20 KIT CST7 CBLB PFKFB3 MRPL18 SMAP1 TRAF4 TMEM138 MYO1B ECI2 NDFIP1 ETS2 LAT2 RPS4Y1 CD38 SYNE2 SMC4 DDHD1 TNFSF4 RERE IFT25 IFITM2 MAST4 EFHD2 HLA-DQB1 CBLL1 CCDC141 HLA-DQA2 NFE2L2 SDC4 KLRC2 S100A10 ARRDC3 EPB41L2 B4GALT1 ELAPOR1 HOPX AFF3 ANKRD28 DYNLT3 SMARCA2 CLEC2D SPART DOK2 NRIP1 PIGT ARHGAP5 COTL1 KIR2DL4 CD3E CAT CD74 CPNE7 SHD B3GNT7 IKZF3 SCPEP1 FCER1G C20orf204 NFIL3 APOBEC3G IER5 FKBP4 ARHGAP20 PDCD4 BCAS1 CD247 CYP1B1 RORC RNF19A HSPH1 ICOS PGM2L1 TES PRMT9 CTSH EREG PIK3R1 REEP3 PTGS2 NPPC SERPINH1 AHI1 TXN RAB9A SELENOS PRNP NKG7 HADH CCDC88A RAB21 ELOVL5 IGFBP4 PRF1 ARHGAP9 BMP2 LRRC25 PDE7A DEDD2 ITM2C RGS16 CXCL2 IRF4 VPS37B CRYBG1 TNFRSF1B CD99 METRNL VEGFA CAST PEBP1 IRF7 HLA-DRA NCOA7 RHOB SH3BP4 HLA-DPA1 IFI16 DST LST1 PHLDA1 IPCEF1 ATP1B3 TOX2 RBPJ CD300LF PAK1 TLE4 AAK1 ZBTB16 DNAJB12 ZNF217 AQP3 ZFAND5 GIMAP7 KLRF1 XCL1 CMTM6 IGF2BP2 SLC43A2 MAN1A1 EML4 CORO1A USP46 BAG3 SH3KBP1 APP KRT7 TTN CD55 TRABD DUSP4 KMT2C NPC2 HSPB1 FURIN S100A4 SORL1 FAM177A1 NCOR2 RUNX3 FOSL2 NR1D1 CITED4 TXNIP CNST CYB561A3 ARHGAP10 HLA-DPB1 TSPAN15 TNFRSF25 BIRC3 SELL ARAP2 CCL5 WIPF1 KRT81 CRTAM PRR5 JAML CHN1 C1orf162 IFNGR1 SOX4 CXCL8 GNAS MAF ST3GAL5 HLA-DMA RGS2 GPCPD1 PRKG1 RILPL2 NRP1 GLUL PLXDC1 TOB1 AIF1 PLAAT4 PCDH9 MED13L PIM3 PLAC8 BCL2A1 FAM241A RANBP2 MYC ITGAX IRF8 AHR LITAF SKAP2 GZMB BIN1 SH2D2A JMY RNF19B ITM2A SOD1 PARP8 HPGD NDEL1 CTSD SAMSN1 IFITM3 SCX ARHGEF3 NINJ1 PHF20 TNFRSF4 ADGRD1 CYP26C1 RALGAPA1 HIVEP1 CLIC3 MPV17L MRPL1 IL4I1 CEMIP2 GPR171 SLFN5 ZFP36L1 NUTF2 DHRS3 HIPK1 CCDC107 SLA2 CTSW RASD1 HSPA6 CCL4 CA2 EEF2 CEBPB ENPP1 HLA-DRB1 CD7 TAMALIN IL1R1 MYB LRRFIP2 IFITM1 CITED2 TLE1 KLRD1 COQ8A SLC8A1 PDZK1 SKIL STMN1 CAMK4 ZFAND2A PSTPIP2 HCST RNF144B LTB TIPARP YBX3 CRIP1 ST3GAL1 SPINK2 KRT86 NR1D2 HLA-DQA1 STK4 CD81 MCTP2 NAP1L1 SSH2 LGALS1 GOLIM4 SYTL3 CCR7 CASP3 PHACTR2 IL23R LONRF2 SVIL HSPA1A C16orf54 KLF4 CYTIP NKIRAS1 PRPF6 CTNNB1 PPFIBP1 SMIM3 CTBP2 NR4A3 RBBP8 PTPN22 SNX18 C17orf67 ARL4A TNFSF11 ADAM10 RORA JUN RIPOR2 ALDOC OLFM4 EMP3 COXFA4L3 CD83 TIFA EVL
